Paper: PMC12627019
Source: Rummagene, which extracts columns of genes from supplementary tables. Genes are given as human symbols even where the study used another organism, and not in the table's order.

Column: Table1.xlsx-Table_S5-Unnamed_1; Table1.xlsx-Table_S6-Table_S6_GO_biological_process_enrichment_analysis_of_different_gene_clusters
Genes (5): C2, C3, C4A, C5, C6
